Source: Rummagene, which extracts columns of genes from supplementary tables. Genes are given as human symbols even where the study used another organism, and not in the table's order.

Genes (8): IREB2, G6PD, ACSL3, SLC1A5, EMC2, ACACA, GCLM, TFRC
Column: DataSheet1.docx-0-FANCD2
Caption: Click here for additional data file

Genes (8): ATP5MC3, HMOX1, FADS2, ZEB1, CBS, ACO1, NFS1, GSS
Column: DataSheet1.docx-0-FDFT1
Caption: Click here for additional data file

Genes (6): NCOA4, SLC7A11, PGD, ABCC1, CARS1, ACSL4
Column: DataSheet1.docx-0-HMGCR
Caption: Click here for additional data file

Genes (6): STEAP3, HSBP1, CD44, CHAC1, CISD1, GOT1
Column: DataSheet1.docx-0-LPCAT3
Caption: Click here for additional data file

Paper: PMC8936422
